Paper: PMC9264496
Gene lists read by software from the paper's tables and supplementary files (Rummagene). Names were converted to human gene symbols, whatever the organism studied; row order is not kept.

Column: 12864_2022_8720_MOESM1_ESM.docx-0-Gene
Caption: Among the most highly up-regulated genes, fourteen candidate genes (MRS2, CST6, FOS, VLDLR, ISG**1**)  Additional file 1: Supplementary Table S1. Primers used to quantify the expression of target genes by qPCR
Genes (10): FOS CST6 PENK TINAGL1 VLDLR MRS2 MX2 IFI6 MS4A8 PRSS22

Column: 12864_2022_Article_8720.nxml--Gene
Caption: the pregnant endometrium (vs. cyclic) are MRS2, CST6, FOS, VLDLR, ISG15, IF16, MX1, MX2, C15H11ORF3**4**  Down-regulated genes in the bovine pregnant endometrium (P vs. NP)SNX20PACSIN1NTN3COL1A1SLC16A4TERF1NOC2LCOL3A1COL6A3SPARCL1SPARCSMG6
Genes (12): PACSIN1 NOC2L SNX20 SMG6 TERF1 COL3A1 SPARCL1 SLC16A4 NTN3 COL6A3 SPARC COL1A1
